Paper: PMC9104122
Gene lists read by software from the paper's tables and supplementary files (Rummagene). Names were converted to human gene symbols, whatever the organism studied; row order is not kept.

Column: cells-11-01508.nxml--Unnamed_1
Caption: (SM, VL, RF) we performed a marker gene analysis (Figure 4F–H; Table 2 and **Table 3**)  Top 50 of most differentially expressed genes across LGMD-R12 patient musclesVastus LateralisSIM2P2RX3HMGCS2CHAC1LINC01854KCTD8TBX5-AS1ZNF750IGLV3-21IGLC3HOXA13IGHDADAMTS19-AS1LAMC3MAPT-AS1FBP2HAND2-AS1NEU4SNCBIL20RAAQP4HOXC12DIRAS1SLC16A3TSHRGDNFKLHDC7BLINC01018SLC51AGHRLTBX1IGHV1-3TYRP1CRYMPIANPIGKV1-5TMEM26MTND4P24RN7SKP276FAM166BHPNOSCARHES7PAX1ASB12DDX11L2ANKRD20A21PSPAG17TNNI3C1orf105
Genes (47): ADIPOQ, AMZ1, AQP6, CACNA1I, CCL18, CHI3L1, CIDEC, COL20A1, COL22A1, COMP, CUX2, FRMD1, GRIN2B, GRM4, GRM5, HAND2, HYDIN, KCNQ2, KLB, KRT7, LEP, LGALS12, LRRC74A, MKX, MUC16, MUC6, MYBL2, MYEOV, OPRM1, PCK1, PIEZO2, PLA2G2A, PLEKHG4B, PLIN1, RASAL1, S100A3, SAA1, SALL1, SCD, SCRG1, SCUBE1, SLC1A6, SLC5A10, TNC, TNMD, TSPEAR, USH2A

Column: cells-11-01508.nxml--Unnamed_2
Genes (37): ACTN3, AGMAT, AQP4, ASB14, ATP2A1, ATRNL1, B3GALT1, CALML6, CDH22, CFAP107, CIMIP2B, DDIT4L, ENO3, ERBB4, FABP7, FBP2, GREM2, HCN1, IRX3, KLHL38, LRRC3B, MLF1, MYH1, MYLK2, MYLK4, NANOS1, NEK10, NRG4, PITX1, PLCH1, PVALB, SH2D1B, SHISA2, SMCO1, TMEM266, UGT3A1, UNC13C

Column: cells-11-01508.nxml--Unnamed_3
Genes (35): AQP4, ASB12, C1orf105, CHAC1, CIMIP2B, CRYM, DIRAS1, FBP2, GDNF, GHRL, HES7, HMGCS2, HOXA13, HOXC12, HPN, IL20RA, KCTD8, KLHDC7B, LAMC3, NEU4, OSCAR, P2RX3, PAX1, PIANP, SIM2, SLC16A3, SLC51A, SNCB, SPAG17, TBX1, TMEM26, TNNI3, TSHR, TYRP1, ZNF750
